Source: Rummagene, which extracts columns of genes from supplementary tables. Genes are given as human symbols even where the study used another organism, and not in the table's order.

Genes (8): DLGAP1, DLGAP2, DLGAP3, GRIK2, GRIK3, GRIN2B, SLC1A1, SLITRK1
Column: v1.xml-Table_1-Unnamed_0

Genes (8): DLGAP1, DLGAP2, DLGAP3, GRIK2, GRIK3, GRIN2B, SLC1A1, SLITRK5
Column: v1.xml-Table_2-Genes

Paper: PMC4552325
